Gene lists read by software from the paper's tables and supplementary files (Rummagene). Names were converted to human gene symbols, whatever the organism studied; row order is not kept.

Genes (6): ATP5PF F2 F3 F5 F7 F8
Column: PHARMACEUTICS2011-780150.nxml--Formulation_no
Caption: models indicate the in vitro insulin permeation behavior of insulin-loaded microemulsions (F1 to F6) (**Table 2**)  Results of curve fitting of the in vitro skin permeation data of various insulin-loaded microemulsionsZero orderF1F2F3F4F5F6

Paper: PMC3263709
